Paper: PMC12593898
Source: Rummagene, which extracts columns of genes from supplementary tables. Genes are given as human symbols even where the study used another organism, and not in the table's order.

Column: 13072_2025_Article_640.nxml-Table_1-Adipose-derived_hormones_or_factors
Genes (8): CCL2, CSF3, IGF2, IGFBP2, IGFBP5, IL6, KLF4, S100A4
